Source: Rummagene, which extracts columns of genes from supplementary tables. Genes are given as human symbols even where the study used another organism, and not in the table's order.

Genes (219): INTS10, PEX1, CACNA1B, SERF1A, CDKL5, SLC3A2, AAK1, PRMT5, NPEPL1, PI4KB, CTNND1, ELMO2, NTMT1, ABHD14A-ACY1, COPG1, TBC1D15, YWHAE, SEPHS1, RPS29, MLH3, PGM2, CTSL, CCDC171, XPO1, EYA3, HPS4, EVA1C, APLNR, DDX39B, NAV2, ALG10, PDHB, SNRNP200, PTBP1, SPCS2, RANBP3, MLLT10, STK32C, SFXN4, NUMA1, ASPRV1, MAPK3, GEMIN2, USB1, NT5DC2, KDM3A, GNAI2, NUBPL, ZCCHC9, PDCD2L, RAB5B, CLTCL1, NECTIN3, PLCB1, GATM, AHCYL2, TMEM191C, CRYAB, APOC1, KIAA0586, GSTA4, PACS2, TTI2, UBE2E3, RABGGTB, ZNF345, DENND2B, DUS3L, DMKN, NADSYN1, RNF10, ADAMTS9, COA4, ABI3BP, MT1G, CYCS, NCAPH2, PAK1, TBC1D31, NUDT9, NSD2, ARHGAP4, PPFIA1, CUEDC1, DCXR, CLU, SHARPIN, TTC3, TARS2, SUCLA2, EIF4A3, STN1, RNASEH1, MMP19, CCDC77, CD59, ISCA2, REEP5, SLC25A51, ATG4B, MORN1, SMIM7, COPS3, TIA1, CDK16, PDCD4, YTHDC1, CREB5, SLC2A5, DHPS, DDIT3, TMEM123, GART, REXO2, UBXN4, MRPL35, COX4I1, PLAGL1, PABIR2, ZNF250, PHTF2, SPTSSB, UBA1, ECD, PPP2R2A, GUSB, MPST, WDSUB1, GALNT11, TFDP1, SLC75A1, AKT2, CAV2, FBXO9, ALDH1L1, HMGN1, STRADA, TRIO, ARHGAP8, MINDY2, RBM17, MTERF1, HDGF, FAM50A, CALCOCO2, HDAC9, KCTD15, C7orf25, PPP6C, PSMA3, ARPC1B, TXNL4A, INVS, PABPC1L, GPS1, CCT4, ALDH3A2, ADPGK, ATP5PB, PMFBP1, RBPMS2, TIMMDC1, ACRBP, WHR1, DHDDS, ARNT2, ANP32E, NAP1L1, DHRS4L2, LRCOL1, COL26A1, RASAL1, ETF1, ZNF608, ZNF124, CKAP2L, ZNF19, TMEM214, HNRNPH3, FBXO8, PRKCQ, CSNK1E, FAM86B1, TOMM5, FYRD1, DPAGT1, TMEM121, UCHL5, SLTM, AMPD2, ADAT1, STT3A, PRKCZ, COPS5, LHX1, FAAP100, RPL18, RRP12, PCMTD1, GTPBP3, FANCI, YPEL5, WDR90, DUS4L, NELFCD, BTG3, EVL, RTL10, TMEM237, CSRNP2, NMRAL1, MRPS18C, DCUN1D5, NARS2, DMXL1, RBM39, AMZ2, CAPN12, BAIAP2
Column: 41598_2018_23245_MOESM3_ESM.xlsx-Baggerley_s_test-Gene_name
Caption: Supplementary Dataset S5

Genes (1060): MYL6B, PSCA, FBXO32, INSIG2, AGR3, ARHGAP8, MT2A, LAMP3, GREB1, FGFR1, SEMA3E, MYBL2, SSR1, YPEL3, DAAM2, PHGDH, MICAL2, COX5A, EPB41L1, TNFRSF19, COBL, TMEM229B, ADRB1, PODXL, FLNB, UBXN10, CITED4, GNG11, NPM3, ZDHHC22, GTF2I, GASK1B, PEX5L, UGT2B15, PALMD, LIMCH1, DERL2, PPIG, CTSF, BCAS1, NIBAN2, LDHA, CARS1, ALDOC, GPX8, LRP2, NCOA7, CBLN2, DDC, RAB40B, SUMO1, FOXC1, RET, VIL1, ZSWIM6, CLDN9, HAUS1, LYPD3, NBEA, ARHGAP12, RORB, TRIQK, ECSIT, AXIN2, ARHGAP36, CLSTN2, SMOX, TBCA, ANKZF1, KRT80, GIGYF2, PRELID1, BTG2, CALCR, CD44, TKT, ARHGAP29, PYGL, CALCOCO1, PER3, RAI14, BCAM, ABCG2, NDUFA3, RERG, SALL4, GDI1, ATP7B, ANOS1, TMEM147, RELL1, NBPF1, ARNT2, TRPC6, RNF43, OTOF, NDUFAF6, ATP13A5, ESCO2, CDV3, LTB, MGAT4B, PTCH1, ELP2, NXPH1, LHX4, TBX3, BIK, PDP1, ZNF81, IGF1R, MYOF, GRIK3, BACE1, LAMTOR4, RPL22L1, TMEM205, ZNF217, TNS2, PAG1, SELENBP1, TAMM41, PTK7, TRA2B, SEMA3B, TRAM2, NET1, ELP5, TSPAN12, RHOBTB3, ANKRD16, ATRX, MATN2, ZNF697, CPA6, SLC25A19, PAQR5, C5AR2, NT5C2, COL4A4, EDARADD, PLA2G6, HLA-DMA, BOD1, DLGAP5, PUF60, CCDC89, STARD4, TGFB3, DOCK2, MAB21L4, RHBG, CTDSP1, AHCYL2, TP53INP1, KARS1, ZNF555, CTNND2, TMPRSS3, POC5, ASNS, SCARB2, PCDH10, RBBP8, ANTXR2, SH3D19, CHMP2B, NECAB1, RORC, STON1, DAZAP2, PSMC3, TFAP2A, BNC2, ARTN, UTRN, TSPAN9, CD74, CHAC1, CREB3L1, ANKRD2, PPP4R4, TMEM150C, REL, GRB14, VTCN1, TMBIM6, SOX3, BTN3A2, IRAK1, ELL2, LRIG1, ABLIM3, COL24A1, FBXL7, CA5B, NBL1, DNAJB11, NTRK2, CLU, SULT1A4, PMP22, RGS10, TRAF3IP2, ARL3, MAPK12, ULK1, ANXA9, CTSH, ACAA2, SLC4A8, PTGS2, NVL, SLC23A1, MTARC1, CLDN25, SEPTIN9, KRT7, RPL13, GSAP, IFT172, TPM1, TTC12, MYO1C, HSP90B1, TMEM64, C1orf226, AREG, SLC43A2, SET, TFEB, RIMBP2, RPS24, MTCL1, AKAP6, BLM, KRT81, CES4A, ST6GALNAC2, SDC2, NRIP1, INSR, SSB, CCDC88C, ZSWIM8, CACHD1, FZD7, PCDH1, AFF3, SYNDIG1, HIC2, GPRASP3, PSMG1, NHERF1, NDP, CHRD, CERS4, ATG3, MGP, RBBP7, CFAP298, EFHD1, HSPB1, CADPS2, UBE2L3, GRHL3, PLEKHG1, SCP2, DNAJB2, ALDH4A1, SRARP, MYT1, IL17RC, GPR35, NOTCH3, PDLIM3, BIRC3, MTO1, EMC8, HOXB13, CYP4B1, AKNA, CLIP1, PSAT1, APOBEC3A, RIPK1, SP110, IL1R1, MICOS10, LIMA1, PTMA, C6orf132, PLEC, DENND5A, NRBP2, GNE, REXO2, PAK1, HSPA9, TMEM45A, SUSD2, FBP1, HLA-F, MYBL1, YIPF3, CCDC74B, COX6C, NTN1, MXRA8, HNRNPH1, WNK2, TRAP1, CD34, UFC1, PLXNB3, CLNS1A, ROR1, STC2, PRSS23, EXD2, CCAR2, LTBP3, KREMEN1, SRSF5, UGT2B17, YEATS4, CAPN13, S1PR3, RIPOR3, EPHX2, PLXNC1, SETD5, MTFP1, EIF2B3, CCDC183, OBSL1, SKIC8, TUBA3E, LRRFIP2, SGPP2, PKM, HMGB3, CLMN, RAPH1, SLC12A4, PRR5, GPR160, RPS15A, KIAA0513, PNPLA7, CELSR2, TACC1, ASB9, DDX10, FMO5, SLC35B1, ANKRD30B, PLIN5, ENSA, HEY1, IMMT, PTGER3, EBF2, PRICKLE2, NEDD4L, KLC4, SEPTIN3, SNX21, TUBA1B, ALAD, SERPINI1, MPDZ, NMRK1, AVIL, SSBP2, CACNB3, MB, EEF1D, DOK7, GNAI2, EI24, CCDC125, NFIX, APEX1, BUD23, CECR2, PLA2R1, PHGR1, NEU1, NUMA1, ACSL1, EXOC2, ALDH1A3, UBE4A, FAM161B, DSCAM, APOL4, AMFR, PEG10, DISP1, RAP1GAP, TNS3, AKT2, NUP62, LIPH, WBP2, KITLG, INPP4B, SLC38A11, COX4I1, ZBTB22, TMEM255B, FZD4, FGFBP2, COPS7A, KIF13A, CAB39L, SCNN1G, CXADR, EIF5, ATP2C2, TMEM50B, LCP1, GLA, LDLRAD4, SATB1, ROGDI, RETREG1, MYO16, P4HA2, ZCCHC24, LMOD1, NF2, SLA, PGR, HIVEP2, B4GALT3, MTHFD1L, EGR3, HCAR1, EPHB3, SPG21, WDR75, RPS3, MPPED2, PCLAF, RASSF10, PCP4, PSD4, CCL2, SUSD3, XBP1, SHMT2, ATP2A3, NCALD, SLC24A3, CCDC74A, TNRC18, MYB, COL28A1, DICER1, NKAIN1, SMARCA4, PPME1, CDH3, TNC, SEMA3G, SLCO4C1, ATP8A1, ITGA5, SCARB1, CASP4, CCDC83, LEO1, TIMP2, MSMO1, GPRC5A, JMJD1C, DBN1, HRK, HERC5, ESR1, NAB2, TEX15, NPY5R, GRM4, SMPD1, PLCD3, IARS1, RPS18, FHL2, MECOM, ACSL4, KALRN, RAB5A, TM4SF1, CLC, SEPSECS, RNF41, CXCL1, ELOVL5, GPS1, PLEKHN1, PLEKHB2, CLGN, CA12, PABPC4, PGLYRP2, RIPOR1, POMT1, NONO, BABAM1, PIAS3, PIH1D1, CEACAM6, PROM2, ERO1A, MAN1A1, EIF4EBP1, KCNMA1, RAP1B, GCNT1, KRT13, NHS, CDK1, TARS1, TMEM164, DOCK4, MORF4L1, PRRT2, TIGD6, APP, PRKAR1A, IRF6, SAT1, GET1, SMYD3, KIT, AGBL2, NXPH3, GOLM2, WNT7B, FADS1, CADM2, THBS3, SLC4A10, AGAP2, ECH1, SYT17, SRCIN1, ACTL8, RBM28, SLITRK6, RHOC, LAMB3, CYB5R2, HDAC10, GLIS2, NUPR1, SLBP, ASAP3, ZNF704, TSGA10, COL4A5, CCNL2, SERPINA3, PLCG1, GNAS, SQSTM1, CERK, INHBE, GAL, CIZ1, ELOVL2, CCNB1IP1, BUD31, SAP18, SAMD9, SLC7A5, USP24, MBOAT2, COL18A1, GPR37, PTTG1IP, DEPTOR, ITGB6, TIMM44, TMEM258, SMPDL3B, RHBDF2, AIG1, BCL9L, NCDN, MAPK3, VKORC1, SIPA1L1, SLC3A2, ITGB4, ERBB4, POLD2, IER5L, TOLLIP, MT1F, WBP1, PLCB1, PNPT1, ABCC4, RECQL4, GRN, SLC19A2, SOX6, HLA-C, TMEM131L, FBN2, ACOT2, RPS5, CSMD1, CRISP3, MCF2L, NTAQ1, DNAJC7, CCT4, ARMH4, RPL36A, PSPH, HMGCL, BLNK, GAB1, CKB, TPD52L1, CALML5, DCLK1, ARHGEF38, CORO2A, EPOR, EPB41L3, GRIP1, IAH1, TMEM63C, SYNRG, GJB2, VGLL1, RAB31, C3, POLA2, TMEM18, COL9A2, HDLBP, PGM5, RBM24, BCL2L1, ZNF385B, MTHFD2, CLEC3A, ABCA1, ABTB3, MBD5, NINJ1, KRT86, SLC22A5, SLC12A2, TMEM26, NXNL2, PSME3, TFF2, STON1-GTF2A1L, SLC39A11, TMEM132E, IL17RB, TWF1, GTF2IRD2B, LRATD1, ZMAT1, AMZ1, SLIT2, CYRIA, ARHGEF37, CTSL, PXMP4, CNIH1, STIP1, LIFR, FAM47E, DPP7, KRT24, LYN, PDZK1, MAN2C1, SIVA1, MON2, TUBE1, CYP1B1, SLC2A4, MRPL52, NPEPL1, PSMA3, PROCR, NOS1AP, IGFL1, BFSP2, POP5, TSPAN1, ARHGEF28, TMUB2, SBF2, DDR1, PLCE1, HSF1, MYC, SGK3, SYBU, LYPD6B, GLYATL3, GRB7, ATF3, NUP54, PSMC6, ASS1, TSFM, STRA6, SEMA3C, SNF8, CLMP, CCT2, RLN2, TARBP2, INPP5J, TPM3, GPC6, PHLDB2, FAM114A1, GAD1, DCTN4, RAB27B, SLC47A1, TEF, ELMOD3, OSTF1, PPFIBP2, P2RY6, TSPAN5, HECTD2, THOC1, COL12A1, OPN3, CBX6, RAB43, FBL, MYO15B, PLAT, KIF21A, PVALB, ZNF768, CLDN1, IGFBP4, PLEKHH2, ALDH1L2, DDX19A, P3H2, FKBP4, HSPD1, HELLS, TRERF1, TUBA1A, PLAC1, DNAH5, CUEDC1, NHSL2, SRI, RHEBL1, ELAPOR1, CACNG4, PDZD2, HNRNPC, MAT1A, SIAH2, PPP1CC, ENC1, RAD51C, CMYA5, MAML2, ADM2, VASH2, PAPSS2, SYNE1, EHD1, SNRPA1, TPO, GATD3, SCLY, CAV1, TSPAN8, FAM20C, SELENOP, RBKS, SOCS2, TSPYL2, PPP6R3, PAX9, SEPTIN5, AKAP5, RRM2, APLN, C14orf132, LAMA3, STARD10, SLC1A5, SNTN, IL17REL, FAM53B, BRINP2, NCOR2, EMILIN2, PLD3, EPAS1, SEMA6D, ULBP1, STEAP4, EVPL, UBXN1, OLFML2A, TRAPPC12, PKIB, COL3A1, HOPX, CXCL8, HID1, COL4A3, CLMB, SYTL5, ASMTL, NPY1R, CLIP4, SLC9A1, CHRM1, STC1, TRIM54, SPATS2L, IGDCC3, DKC1, PRKG1, MMD, FOXO4, COL2A1, POC1B, EIF3H, VMP1, GGT1, FN1, NELL2, TMEM266, ZNF521, EVL, KIAA1217, HLA-B, ABCC5, ENPP1, RERE, MINAR1, OLFML3, ENPP2, PGK1, GOPC, BMF, SLC6A9, CCDC159, TMEM135, POR, KIFC3, SCNN1B, MRPS2, ALDOA, PCK2, WWC1, SLC39A6, KAT2B, FYB2, RGS16, NPTX1, UGDH, KCNK6, PLEKHG5, GDF15, SLC16A2, SSR4, LAMC2, XG, TIPARP, SSR2, ERMP1, G2E3, FTO, EIF3E, GADD45B, MAGED2, BCAS3, TAGLN, PIK3IP1, SLC7A11, KLC2, CXCL10, COL21A1, RNF150, CITED2, FGF13, TGFB2, GLYATL1, FXR1, SYTL4, CCN5, ATP5F1D, PRMT3, MAPT, YARS1, DIAPH3, CRAT, CXXC4, GPT2, VPS35, SIDT1, LRPAP1, LAMB2, SGK1, SUB1, ARF4, RHBDL3, EIF1, SLITRK4, PMAIP1, TLE2, TGFBR3, SNX5, LARP4, BKGD, OLFM1, SOX5, VEGFA, PLBD1, DGKE, CMSS1, RPL37A, FZR1, HNRNPUL1, DHCR7, PLCL1, USP28, PKP1, TMEM92, RUNX2, COXFA4L2, FOS, FST, ZNF804A, ANXA2, RNF8, NME1, SUOX, CSTA, GAPDH, NAV3, HGS, ADCY1, PALM2AKAP2, SLC6A14, THOC5, LHFPL2, BCAR3, GLRB, VILL, OAT, MAOA, MCF2L2, PIK3R1, SNCG, HR, BAG6, DPYSL4, IBA57, IL11RA, FAM3B, KLHL5, SLC25A17, TSPEAR, PACC1, SLIT1, GLP1R, KCNC1, PLCH1, JDP2, ARHGAP39, EPHA4, BMERB1, CXCL12, CSK, MRPL11, KCNV1, PIM1, HOXC6, EHD2, SCN11A, KIF26B, SDK2, RASGRF1, PLA2G4D, DBNL, ERBB2, CABCOCO1, TCIM, LRRC37A3, RAMP1, CDYL2, FAM25A, RPS6KA2, PSMD2, GART, VWF, SUSD4, TIMM50, WNT2B, BAG1, MLPH, ATP5F1B, LDB1, TFF1, RBP7, NPRL3, SSBP4, AHCYL1, STK32C, SYTL2, TMTC2, SEC61G, AK2, SUMF2, ADORA2A, CXCR4, F5, TMCC3, JTB, CIART, CS, RPL34, EFEMP1, TOP3B, WIZ, SDC4, TOMM5, CHST8, ACKR3, SYNE3, ANO7, ECI1, PPARA, TTC6, MSTO1, ODAM, SLC37A2, KLHDC7A, SFXN2, AMOT
Column: 41598_2018_23245_MOESM2_ESM.xlsx-Diff_Experessed_transcripts-c_-_SRR1200658_TE_-_Gene_name
Caption: Supplementary Dataset S4

Genes (128): HIC2, MORF4L1, NUP54, NIBAN2, MAML2, TRERF1, TP53INP1, CXCL10, FZD4, ZBTB22, MYT1, SOX6, MYB, RORB, NUPR1, TGFB3, JDP2, GRHL3, PUF60, NRIP1, ANKRD2, CITED4, LEO1, CBX6, RERE, RET, CREB3L1, WBP2, HOXC6, NCOA7, WDR75, SIAH2, NDP, SGK3, SALL4, NPM3, PPARA, LHX4, TSPYL2, GAL, IRF6, ZNF555, EGR3, STON1-GTF2A1L, FOS, ZNF697, PTCH1, ARNT2, PGR, KIT, FZD7, MYC, PER3, TARBP2, ERBB4, ZNF521, BTG2, CD74, EFEMP1, ESR1, LDB1, SOX5, REL, SGK1, MYBL1, CLU, NFIX, RUNX2, CALCOCO1, YEATS4, GLIS2, PIM1, TFEB, KAT2B, SP110, SSBP2, EPAS1, GTF2IRD2B, DICER1, RHEBL1, XBP1, ELL2, VGLL1, BNC2, LRRFIP2, RPL34, TSFM, ABLIM3, MYBL2, FOXO4, SOX3, FST, CELSR2, AFF3, HOXB13, BCL9L, HR, TEF, BUD23, ZNF768, HEY1, ZNF81, NEDD4L, HSF1, HIVEP2, FOXC1, RNF8, SMARCA4, RORC, TBX3, APEX1, ELP2, CITED2, SATB1, ZNF704, UBE2L3, HOPX, PRKAR1A, TLE2, SRSF5, EBF2, PAX9, CAV1, CCNL2, MECOM, PIK3R1, NOTCH3, INSR
Column: 41598_2018_23245_MOESM2_ESM.xlsx-transcription_Gene_ontology-Gene_Name
Caption: Supplementary Dataset S4

Paper: PMC5864913
